Paper: PMC8474413
Source: Rummagene, which extracts columns of genes from supplementary tables. Genes are given as human symbols even where the study used another organism, and not in the table's order.

Column: mmc2.xlsx-SNVs_and_indel_calls-Unnamed_6
Caption: Supplemental Table 4
Genes (66): EMC1 PCDHGA12 ABCD3 CIMIP4 SCAF8 PLCE1 ACTN2 SORBS1 THBD SLC2A10 CPEB3 RSPH3 LAMC3 LPCAT1 PPP4R4 CACNA1S HELZ2 CDC42BPB PAM F12 CHGB CACNA1F HLA-G SH2B2 DGAT1 EGFR PIGN PRSS38 RABGGTA SLC34A2 JADE2 PPP1R12B STS TPD52 SLC22A12 NECTIN2 GOLPH3 DDX60 ZBTB34 BIN1 MS4A6E ASAP1 NRXN1 UBE3C ZP4 ROCK1 NRROS TMEM87B TRIM67 ITGA2 EYS PLEKHG4B SSTR1 FRMD4A CPSF6 SRRM2 NRBP1 SMARCA4 PLA2G15 ASXL3 DSG4 FLT3 JPH3 FAS FILIP1 CACNA1G
